Source: Rummagene, which extracts columns of genes from supplementary tables. Genes are given as human symbols even where the study used another organism, and not in the table's order.

Genes (13): NOTCH3, NRG1, BRAF, TSC22D1, MYC, STK11, KEAP1, RB1, SETD2, PIK3CA, NF1, OS9, TERT
Column: v1.xml-Table_1-Gene

Paper: PMC13800465
